Paper: PMC11332736
Gene lists read by software from the paper's tables and supplementary files (Rummagene). Names were converted to human gene symbols, whatever the organism studied; row order is not kept.

Column: medi-103-e39177-s001.docx-0-Tag
Genes (256): FUT6, GDNF, GOLGA8H, SLC30A8, NAA11, ENPP7, LGR6, NLGN1, MAPK15, CLSPN, CLEC18B, PCSK4, SLC35G2, CD1B, PLEKHM3, FUT2, DEFA4, OGN, B3GAT1, PTPRN, SGSM1, GOLGA8M, GIMAP1, DUX4, GBP5, SYN1, MUC7, GALNT12, PLAGL1, ACAN, FEZ1, NCAM1, GALNT8, CLCN4, DRD2, MUC4, PCSK1, ARL5C, B3GNT4, GIMAP8, DEFB1, NTSR1, NOD2, SLC35D3, ST8SIA2, ESCO2, TMEM132A, GAL3ST2, MYOC, CREB3L3, CDH15, ATP8B3, FUT7, RHO, MALL, ADRB2, MUC5B, GPC5, PROS1, PTCH1, PKMYT1, HPD, GOLGA8R, GAD2, CAMK1G, B4GALNT2, AOC3, NCAN, ALB, B3GALT2, SYNE1, CA4, GOLGA8Q, CIT, COLEC10, GOLGA8S, AHSG, DSEL, MGAT5B, CLIC5, B3GNT5, GAL3ST3, GOLGA8K, TXNDC8, TPPP, NLRP5, CRYAB, DEFB103A, POLQ, ITM2A, LALBA, STEAP4, ST8SIA5, ST6GALNAC1, CRHBP, MS4A4E, PROC, MUC15, CABP7, MALRD1, GPC2, TENM1, MGAT4D, GOLGA8O, WNT7B, ZDHHC22, PRCD, CALN1, GDF15, GOLGA8N, KCNJ6, GOLGA8T, NDST3, MUC13, PCSK9, STX11, TAS2R16, GAL, PRAME, GALNT15, IGFBP1, FGFR3, PCSK5, ADAM19, CHST1, MUC5AC, FOLR1, HS3ST3A1, GPER1, SLC18A3, SPATA16, CAV3, PLA2G5, P3H2, KCNJ2, NDST4, NCALD, HEPACAM2, CNTNAP2, SYNDIG1L, ZG16, AQP2, F7, HTR5A, HS3ST4, KLK11, ABCA12, GPR143, CGA, MSLN, CLEC18A, CUBN, CLEC18C, IGFBP6, GFY, ABCB11, CAV2, ST6GALNAC3, ABO, F10, FGF23, B3GNT6, RIC3, SYT4, SHH, RAB26, CREG2, CD36, KCNA5, KIF20A, F2, APLP1, F5, JAKMIP2, PKDCC, FGF7, ABCA6, SI, MUC21, A4GNT, NMNAT2, DYNAP, MUCL1, MUC3A, PDE3B, OLFM3, MGAT4C, PDGFD, EGFR, WNT6, HSPB6, PDE9A, PRELP, APBA1, AMELX, DEFB4A, SEMA6D, HS3ST6, SLC24A5, GKN1, SLC2A4, PDE2A, PLA2G4A, MMP11, GOLGA8G, TENM2, CAV1, CHST9, B4GALNT4, GPC3, ECE2, MS4A6E, PRKD1, UMOD, MGAT3, F8, ALX1, CABP1, WNT7A, PROZ, HS3ST5, MPL, ABCA5, B4GALT6, GALNTL5, AVPR2, MME, ATP1A3, AGRP, CHST6, INS, ST8SIA1, ZDHHC15, MMP24, GCNT4, CLVS1, CSPG5, ATP8B4, GAL3ST1, NDRG2, GCNT3, PKHD1, SEC16B, SH3GL2, VGF, TRPC7, FUT5, YIPF7, APOA5, AVPR1B, PCSK1N, B3GALT1, FAT2, SOD3, ATG9B, MUC6
